Paper: PMC11472320
Gene lists read by software from the paper's tables and supplementary files (Rummagene). Names were converted to human gene symbols, whatever the organism studied; row order is not kept.

Column: jm4c01852_si_001.pdf-10-EGFR
Genes (15): EPHB3, EPHA4, EPHB2, EPHA1, ERBB2, EPHA3, EPHA5, EPHB1, EPHA6, EIF2AK1, EPHA8, EPHA7, EPHB4, EPHA2, EPHB6

Column: jm4c01852_si_001.pdf-10-EGFR_1
Genes (16): EPHA1, EPHB6, ERBB2, EPHB2, EPHB4, EPHA2, EPHA3, EPHA6, EPHB1, EPHA7, EPHA5, EPHA4, EPHB3, EPHA8, EGFR, EIF2AK1

Column: jm4c01852_si_001.pdf-12-RET_1
Genes (15): RPS6KA5, RIOK2, RIPK1, RET, DSTYK, RIPK4, RPS6KA1, ROCK1, RIOK1, RPS6KA3, RIOK3, ROCK2, RPS6KA4, RIPK2, ROS1

Column: jm4c01852_si_001.pdf-13-RSK3_Kin_Dom_1-N-
Genes (19): SRMS, SIK2, STK35, SBK1, STK33, RPS6KB1, SRPK1, SLK, SGK2, SGK1, STK39, SRPK2, NUAK2, SRPK3, STK16, STK36, SNRK, SGK3, SRC

Column: jm4c01852_si_001.pdf-13-RPS6KA2
Genes (22): RPS6KA2, STK35, NUAK2, SIK2, SBK1, SNRK, RPS6KB1, STK39, STK16, SIK1, SRPK2, SGK2, SLK, SGK1, STK36, RPS6KA6, SGK3, SRPK3, SRPK1, STK33, SRMS, SRC
